Paper: PMC6591223
Source: Rummagene, which extracts columns of genes from supplementary tables. Genes are given as human symbols even where the study used another organism, and not in the table's order.

Column: 41598_2019_Article_45493.nxml--Unnamed_4
Caption: significantly different from that of the adjacent normal esophageal tissues. Principal component analysis (Fig. **1**)  The top 30 up- and downregulated lncRNAs and mRNA in ESCC tumor tissues compared with adjacent normal esophageal tissuesGeneSymbolCRISP3MALCRNNMUC21FLGCLCA4UPK1ASPINK7TMPRSS11BIL36AKRT4LOC101927354CRCT1DYNAPEPGNKRT78ENDOUKRT13HPGDALOX12FAM25ASCELCWH43PPP1R3CSH3BGRL2A2ML1EMP1FAM3BPADI1SERPINB2
Genes (26): ADAM12, AMTN, ANO1, CALB1, COL1A1, COL1A2, COL5A1, CST1, CXCL10, CXCL8, HOXD11, IFI6, LAMC2, MFAP2, MMP1, MMP12, MMP13, NELL2, OLFML2B, PLA2G7, POPDC3, POSTN, SFRP4, SLCO1B3, SPP1, THY1

Column: 41598_2019_Article_45493.nxml--Unnamed_6
Genes (29): A2ML1, ALOX12, CLCA4, CRCT1, CRISP3, CRNN, CWH43, DYNAP, EMP1, ENDOU, EPGN, FAM25A, FAM3B, FLG, HPGD, IL36A, KRT13, KRT4, KRT78, MAL, MUC21, PADI1, PPP1R3C, SCEL, SERPINB2, SH3BGRL2, SPINK7, TMPRSS11B, UPK1A
